Source: Rummagene, which extracts columns of genes from supplementary tables. Genes are given as human symbols even where the study used another organism, and not in the table's order.

Genes (83): LINGO2, GBE1, KAT8, KCNK3, GALNT10, FHIT, CBLN1, KCTD15, MAP2K5, CLIP1, HIF1AN, LMX1B, AGBL4, MC4R, SLC39A8, RALYL, ASB4, PRKD1, NRXN3, UBE2E3, SBK1, ZBTB10, TCF7L2, TLR4, EHBP1, SCARB2, RABEP1, FTO, STXBP6, HNF4G, INO80E, GNPDA2, PTBP2, ETS2, IFNGR1, TFAP2B, TMEM18, ZC3H4, TAL1, GRID1, CREB1, BCDIN3D, RARB, BDNF, CADM1, ILRUN, GPRC5B, CADM2, TRIM66, GRP, FOXO3, LRP1B, MTIF3, PGPEP1, CCDC171, USP37, RMC1, HSD17B12, GNAT2, ERBB4, SEC16B, FUBP1, NEGR1, FIGN, NLRC3, QPCTL, PRKN, ETV5, RASA2, ZFP64, ELAVL4, NAV1, SMG6, FPGT-TNNI3K, DMXL2, CALCR, OLFM4, HIP1, HHIP, NT5C2, TOMM40, EPB41L4B, RPTOR
Column: aaw3095_Tables_S1_S2_S5_S7_S11_S14_S15_S18_and_S19.xlsx-ST_14_BMI_SNP-Unnamed_2
Caption: Table S1

Genes (6): DLG2, GNPDA2, FTO, TFAP2B, PCSK1, TMEM18
Column: aaw3095.nxml--Unnamed_2
Caption: P < 5 × 10−8 with one or more of the early growth traits (**Table 1**)  Summary statistics of the eight independent SNPs associated with PWV in infancy, BMI-AP in infancy, Age-AR, and BMI-AR in discovery (stage 1) and follow-up (stage 2) and in combined meta-analysesIn/neargeneTMEM18LEPR/LEPROTPCSK1FTOIntergenicregion‡TFAP2BGNPDA2DLG2

Paper: PMC6904961
